Paper: PMC8316404
Source: Rummagene, which extracts columns of genes from supplementary tables. Genes are given as human symbols even where the study used another organism, and not in the table's order.

Column: 41389_2021_345_MOESM1_ESM.docx-0-Gene
Caption: point is 8.0 with 0.694 sensitivity and 0.742 specificity, as shown in Supplementary Fig. **S1**  Supplementary Information
Genes (5): BTK KLF4 NANOG POU5F1 SOX2
